Paper: PMC12137710
Gene lists read by software from the paper's tables and supplementary files (Rummagene). Names were converted to human gene symbols, whatever the organism studied; row order is not kept.

Column: 41598_2025_3640_MOESM1_ESM.pdf-0-DEGs
Genes (28): ADAMTS16, CILP2, CSF3, CXCL10, CYP4A11, DCDC2, FCER1A, FOSB, GPD1, HPGD, IFI27, IFI6, IFIT2, ISG15, LRRC74B, MAPK15, NOG, SLC26A9, SLC4A10, SLC5A1, SLC5A8, TMT1B, TNFAIP6, TNNC1, TTC21A, TTLL10, TTN, VAX1
